Paper: PMC9159364
Source: Rummagene, which extracts columns of genes from supplementary tables. Genes are given as human symbols even where the study used another organism, and not in the table's order.

Column: fendo-13-885507.nxml--Gene
Caption: by the 2-△△CT method. The sequences of the primers are listed in detail in **Table 1**  Sequences of the primers used in this studyCTSKMMP-9TRAPDCSTAMPCD44NFATc1GAPDH
Genes (6): CD44, CTSK, DCSTAMP, GAPDH, MMP9, TRAP
